Paper: PMC12659123 (part 2 of 4)
Gene lists read by software from the paper's tables and supplementary files (Rummagene). Names were converted to human gene symbols, whatever the organism studied; row order is not kept.

Column: 12864_2025_12285_MOESM9_ESM.xlsx-Table_S9-Unnamed_5
Genes (1709): A2M A4GNT ABCA1 ABCA13 ABCB5 ABCG1 ABHD2 ABHD3 ABLIM2 ABR ABTB1 ABTB2 ABTB3 ACACB ACBD3 ACHE ACOX3 ACP3 ACP5 ACP6 ACSL1 ACSL3 ACSS2 ACTL7B ACTMAP ACTN1 ACTR3 ACVR2A ADA ADAM19 ADAMTS10 ADAP1 ADAR ADGRE3 ADGRG6 ADGRL2 ADIPOR2 ADK ADORA2A ADORA2B ADPRH ADRA1D ADTRP AFF1 AGFG1 AGO4 AGPAT2 AGPAT4 AGRP AHCYL1 AHR AICDA AIG1 AK2 AKAP13 AKAP14 AKAP7 AKIRIN2 AKR1E2 AKT3 ALCAM ALK ALOX15B ALOX5AP AMD1 AMMECR1 AMN1 AMPD3 ANGPT4 ANK3 ANKFN1 ANKH ANKMY1 ANKRD13A ANKRD33 ANKRD33B ANKRD55 ANO5 ANO6 ANPEP ANXA1 ANXA11 AOAH AP1S2 AP5B1 APBB1IP APBB2 APBB3 APH1B APLP2 AREL1 ARFGAP3 ARFGEF2 ARHGAP12 ARHGAP15 ARHGAP17 ARHGAP22 ARHGAP25 ARHGAP31 ARHGEF10L ARHGEF26 ARHGEF3 ARID1B ARID5A ARID5B ARK2C ARL8B ARPC3 ARPIN ARRB1 ARSG ASAH2 ASAP1 ASAP2 ASB1 ASB11 ASCC2 ASCL2 ASF1B ASGR1 ASGR2 ASH2L ASPH ATAD1 ATAD5 ATF6 ATF7IP ATG10 ATG16L2 ATG4C ATG7 ATL2 ATP11A ATP2A3 ATP2B1 ATP2B4 ATP6AP2 ATP6V1C1 ATP9B ATXN1 ATXN7 AUH B3GNT2 B3GNT5 B3GNT8 B4GALT2 B4GALT5 BANP BCAT1 BCKDHA BCL10 BCL11B BCL2A1 BCL3 BCL6 BCL7A BEGAIN BICD2 BIN2 BLM BLOC1S2 BLOC1S6 BLTP3B BMAL1 BMERB1 BNIP3L BPIFB1 BRCA2 BRD4 BSG BTBD2 BTBD8 C11orf91 C13orf42 C17orf67 C17orf75 C18orf32 C22orf42 C2CD5 C3 C3AR1 C4BPA C5AR2 C6orf62 C7orf25 C8orf34 C8orf76 C9orf57 C9orf72 CABLES1 CACHD1 CACNA1D CACNA2D1 CACNG1 CACUL1 CALHM6 CAMK2D CAMKK2 CAMSAP1 CAPNS1 CAPZA2 CAPZB CARD11 CARF CARM1 CASP8 CBLB CCDC134 CCDC177 CCDC88B CCDC88C CCDC93 CCL1 CCN4 CCND2 CCNE2 CCNG1 CCNJL CCNY CCNYL1 CCR1 CCR2 CD109 CD14 CD1C CD2 CD200R1L CD27 CD28 CD300LB CD302 CD38 CD3E CD48 CD55 CD9 CD93 CDA CDC40 CDC42 CDC42EP2 CDC42EP3 CDC42EP4 CDC5L CDC6 CDC7 CDCP1 CDK13 CDK14 CDK17 CDK19 CDK2AP1 CDK6 CDKN2B CDR2 CDS1 CDYL CEACAM16 CEACAM3 CEACAM4 CEBPA CELF1 CENPW CEP295 CEP295NL CEP43 CEP68 CERS3 CFAP20DC CFAP251 CFAP99 CFP CGAS CGRRF1 CHD1 CHD9 CHRAC1 CHRNA6 CHST11 CHST15 CHST2 CHST7 CHSY1 CIITA CIMAP1B CIMIP2B CIROZ CIRSR CISD2 CLCN4 CLCN6 CLDN10 CLDN23 CLEC10A CLEC19A CLEC3B CLEC4E CLEC5A CLEC6A CLEC7A CLIC4 CLIC5 CLN6 CLPB CLTC CMIP CMTM6 CMTM7 CNBD2 CNGB1 CNIH1 CNIH3 CNOT2 CNPY1 CNPY3 COL23A1 COL24A1 COL6A3 COL6A5 COL8A2 COLGALT1 COPA COPG1 COQ2 COQ6 CORO1A CORO1C COTL1 CPAMD8 CPEB4 CPLX2 CPM CPNE2 CPNE5 CPPED1 CPQ CPVL CR1 CREB3L1 CREB5 CRELD2 CRIP3 CRISPLD2 CRK CRLF2 CRLF3 CRTC3 CRYGA CSF1R CSGALNACT1 CSMD3 CSNK1D CSNK1G1 CSRNP1 CSRP1 CSTA CTCFL CTLA4 CTNNB1 CTRC CTSB CTSD CTSH CTSK CUBN CUEDC1 CUX1 CX3CR1 CXCR4 CXCR6 CXorf58 CYB561A3 CYB5D2 CYB5R4 CYFIP1 CYRIA CYRIB CYSLTR2 CYTH1 CYTH4 CYTIP DAB2 DAO DAP DAPK1 DAPK2 DBNL DCAF13 DCUN1D4 DDB2 DDI1 DDIT4 DDX28 DEDD2 DEFB129 DEGS1 DEK DENND2A DENND3 DENND5A DEPDC1B DGKG DGKQ DHRS3 DHX34 DHX57 DIO1 DIP2B DIPK2A DLD DLEU7 DMRT1 DMXL2 DNAAF9 DNAJA2 DNAJB1 DNAJB6 DNAJB7 DNAJC10 DNAJC15 DNAJC3 DNAJC5B DNAJC6 DNASE2 DNMBP DOCK4 DOCK8 DOK3 DOP1A DOP1B DOT1L DPY19L3 DPYD DPYSL3 DRAM1 DRC9 DSC1 DSCAML1 DTHD1 DTNB DTNBP1 DUSP1 DYNC1LI2 DYNLT5 E2F2 E2F3 ECHDC3 EDN1 EDN2 EEA1 EED EEFSEC EEIG2 EEPD1 EFCAB14 EFNA3 EFNB1 EFR3A EGF EHD4 EHMT1 EIF3A EIF4G3 ELAPOR1 ELF1 ELK3 ELMO1 ELOF1 ELOVL6 EMC2 EMID1 EMP2 EMX1 ENSA ENTPD1 EPAS1 EPB41L3 EPB41L5 EPC1 EPHA2 EPHA7 EPS15L1 EPS8 EQTN ERBIN ERCC1 ERCC8 EREG ERGIC1 ERI1 ERICH1 ERN1 ERO1A ERRFI1 ERV3-1 ETV5 ETV6 ETV7 EVL EXT1 EXTL3 EYA3 FAAH FAM107B FAM110A FAM117B FAM120AOS FAM13A FAM184A FAM187B FAM193B FAM241A FAM8A1 FANCB FAP FAR2 FBP1 FBRSL1 FBXO48 FBXW7 FCAR FCER1G FCER2 FCGR2A FCHO1 FCN1 FECH FEM1A FFAR2 FFAR4 FGF13 FGF20 FGFBP3 FGGY FGL2 FGR FHAD1 FIG4 FILIP1L FKBP5 FLRT2 FLT1 FMN1 FMOD FNBP1 FNDC1 FNDC3A FNDC3B FNIP2 FOXN2 FOXN3 FOXP1 FOXP2 FPR2 FPR3 FRMD4A FTO FUCA1 FURIN FXYD2 FYB1 FZD1 GABRB1 GABRR2 GALNT2 GALNT6 GALNTL5 GARIN4 GAS7 GATA5 GBP6 GCNT1 GCNT2 GCSAML GDE1 GDF10 GET1 GFOD1 GGA2 GGCX GGTA1 GHRH GHSR GJD4 GK GLDC GLIPR2 GLT1D1 GM2A GMEB2 GMFG GMPR GNA12 GNA13 GNA14 GNAQ GNAT2 GNAT3 GNG2 GNLY GNS GOLGA5 GP1BA GPAT3 GPCPD1 GPR107 GPR132 GPR141 GPR160 GPR161 GPR18 GPR3 GPR33 GPR35 GPR6 GPR65 GPR88 GPRIN3 GPT2 GPX1 GRAMD1C GRAMD4 GRPR GSAP GSDMD GSDME GSG1L GSN GSTO1 GSTP1 GTF2H5 GUCY1A1 GXYLT1 GYPC H1-7 H3-3A H3-5 HAAO HACE1 HAPSTR1 HAT1 HAVCR2 HCK HCRTR1 HDIP1 HEATR3 HEATR5B HEBP1 HHAT HHEX HIBADH HINT1 HINT3 HIP1 HIPK2 HIPK3 HIVEP2 HIVEP3 HK2 HLA-DPA1 HMBOX1 HMGCR HMOX2 HNMT HNRNPD HNRNPLL HOMER3 HP HPCAL1 HPSE HRH1 HRH2 HS3ST1 HS6ST1 HSBP1 HSP90AA1 HTR1F HUS1 ICAM2 ICAM3 IER5 IFI30 IFIT1B IFIT2 IFNAR2 IFNGR1 IFNGR2 IFNK IFT56 IGF1 IGF2R IGSF21 IL13RA1 IL18 IL18BP IL1A IL38 IL3RA IL4R INHBA INIP INPP4B INPP5A INSIG2 INTS3 IP6K2 IPCEF1 IPO11 IQGAP3 IQSEC2 IRAG1 IRAK3 IRGC ITGA1 ITGA6 ITGAL ITGAM ITGAX ITGB3BP ITM2B ITPK1 IVD IVNS1ABP JAKMIP2 JARID2 JDP2 JPH2 JUP KALRN KANK4 KANSL3 KAT2B KAT8 KAZALD1 KCNA2 KCNC4 KCNE1 KCNE3 KCNIP1 KCNJ15 KCNJ16 KCNJ2 KCNJ6 KCNK13 KCNK5 KCNQ1 KCTD20 KCTD21 KDM1B KDM2A KHDRBS1 KIAA0513 KIAA0825 KIAA0930 KIAA1755 KIF13A KIF14 KIF1B KIF21B KIF3C KIFC1 KLF14 KLF2 KLF4 KLHL30 KLHL33 KLHL8 KPNA1 KREMEN1 KRT13 KRT86 KSR1 KYNU LAIR1 LAMTOR3 LAP3 LARP1 LAT2 LATS1 LATS2 LCP2 LDLR LEPROTL1 LGALS12 LGALS2 LGALS3BP LGMN LHFPL2 LHX9 LILRA5 LIMCH1 LIMD1 LIMK2 LIMS1 LIN54 LIPA LITAF LMBR1 LMO1 LMTK2 LMX1B LONRF1 LOXL1 LOXL4 LPAR1 LPIN1 LPIN2 LRGUK LRIG2 LRMDA LRRC25 LRRC70 LRRC74A LRRC8D LRRFIP1 LRRK1 LTA4H LY75 LY75-CD302 LYN LYPD1 LYST LYZL2 MACROH2A1 MACROH2A2 MAD1L1 MAEA MAFA MAFB MAFF MAGEF1 MAML1 MAN1A1 MANBA MANBAL MAP1LC3B2 MAP2K1 MAP2K3 MAP2K6 MAP3K13 MAP3K7CL MAP4K4 MAP6 MAPK1 MAPK3 MAPKAP1 MARCHF1 MARCHF2 MARCHF7 MARCO MARK3 MARVELD1 MAT2B MATCAP2 MB21D2 MBD2 MBOAT1 MBP MCAT MCF2L2 MCFD2 MCMBP MCTP1 MCUB MDGA1 ME1 MED13L MED18 MEF2A MEF2C MEGF9 MEIS3 MEMO1 MEPE MESP2 METTL21A METTL27 METTL6 METTL9 MFSD2A MGST2 MICAL2 MICU1 MID1 MINDY1 MLF2 MLLT1 MME MMP17 MMP9 MOAP1 MOB1B MORC3 MORN3 MPEG1 MPHOSPH6 MPO MPRIP MR1 MRGBP MRO MRPL11 MRPL3 MRPL33 MRPS10 MRPS23 MRTFA MS4A6A MS4A7 MSANTD1 MSH6 MSMB MSR1 MTARC1 MTHFS MTIF3 MTR MTRR MTURN MXD1 MYADM MYBPC1 MYCL MYD88 MYH9 MYLK4 MYO18A MYO1G MYOF MYOZ2 MYSM1 N4BP1 N4BP2L2 NACC2 NADK NAIF1 NAMPT NAP1L1 NARS2 NAT10 NAXD NBEAL1 NBN NCAPG NCAPG2 NCAPH NCEH1 NCF2 NCKAP5L NCOR2 NDE1 NDEL1 NDRG1 NDUFB9 NECTIN1 NECTIN2 NEIL3 NEK4 NEK6 NEMP2 NEURL3 NEUROD1 NEUROD4 NFE2 NFE2L3 NFIL3 NFKBIZ NHLH1 NINJ1 NIPAL1 NIPSNAP2 NIPSNAP3B NKD1 NLN NLRP1 NLRP12 NLRP2 NLRP3 NMNAT2 NMRAL1 NOD2 NOPCHAP1 NOTCH2 NPAT NPFFR1 NPLOC4 NPS NPTN NPW NR3C1 NRBF2 NRDE2 NRGN NRIP3 NRN1 NRP1 NRXN2 NSMCE2 NSUN3 NSUN7 NT5C2 NT5DC4 NTM NTNG2 NUB1 NUBP1 NUDT3 NUP58 NUPR1 NYX OAT OAZ1 OAZ2 ODF4 OGDH OGFRL1 OLFML2B OLFML3 OLIG1 OPTC OR10G7 OR10P1 OR10Z1 OR1D5 OR2B11 OR52K1 OR52K2 OR9A4 OSBPL11 OSBPL1A OSBPL8 OTC OTUD1 OTULINL OXA1L OXGR1 P2RX4 P2RX7 P2RY12 P2RY14 P2RY8 PABPC1 PACRG PACSIN2 PADI2 PAFAH1B1 PAG1 PAK1 PALLD PALM2AKAP2 PARL PARP11 PARP8 PBRM1 PCGF3 PCM1 PCNX1 PCOLCE2 PCSK6 PDCD6IP PDE4D PDE6H PDE8A PDGFA PDGFB PDGFRB PDLIM5 PDPK1 PDS5A PEDS1 PEF1 PFDN1 PFKFB3 PGAP1 PGBD5 PGF PGM2 PGS1 PHACTR1 PHC1 PHF20 PHKB PHLPP1 PHOSPHO1 PHOX2A PHYKPL PI3 PID1 PIK3CB PIK3R1 PIK3R3 PILRA PIM1 PIP PIP4K2A PKD2L1 PKIG PLA2G4A PLA2G6 PLAC8 PLAGL1 PLAU PLAUR PLB1 PLCB4 PLD3 PLEC PLEKHO2 PLIN3 PLN PLVAP PLXDC2 PLXNA1 PMF1-BGLAP PMFBP1 PNLIPRP3 PNMA8B PNPLA1 PNPLA6 PNRC1 POC1A POLD3 POLG2 POLI POMP POP5 POPDC2 PPARG PPARGC1B PPCDC PPEF2 PPIF PPM1F PPM1L PPM1M PPP1R17 PPP1R27 PPP3R2 PPP4R2 PRAM1 PRCP PRELID2 PREX1 PRKAG2 PRKAR1A PRKCB PRKCE PRMT2IP PRNP PROC PROK2 PRPF18 PRRG4 PRSS3 PRSS37 PRSS8 PRTFDC1 PRXL2C PSAP PSD3 PSMA1 PSMD12 PSMG1 PSRC1 PSTPIP1 PTAFR PTAR1 PTEN PTGER4 PTGES PTGES3 PTGS2 PTK2B PTP4A2 PTPN1 PTPN12 PTPRJ PTPRO PTTG1IP PTTG2 PUS10 PVR PXYLP1 PYGB PYGL QKI QSOX1 QSOX2 R3HDM2 RAB11FIP4 RAB12 RAB2A RAB31 RAB32 RAB37 RAB39A RAB3D RAB44 RAB5C RABGEF1 RAC1 RAD51B RAF1 RAI14 RALA RAMP3 RANBP3L RAPGEF1 RAPGEF4 RAPGEF6 RASA3 RASSF2 RASSF3 RASSF5 RBM23 RBM47 RBPJ RCBTB2 RCC2 RCSD1 RD3L RDH12 RELL1 RELT REPIN1 RETN RHBDD2 RHBDF2 RHEX RHNO1 RHO RHOA RHOB RHOBTB2 RIBC2 RIC1 RILPL2 RIN2 RIN3 RIPK2 RLN3 RMC1 RMP64 RNASE4 RNF112 RNF122 RNF135 RNF138 RNF146 RNF152 RNF19B RNGTT RPAP3 RPRD1A RPRD1B RPS13 RPS16 RPS23 RPS6KA5 RPTN RREB1 RRM1 RRM2 RRP12 RS1 RSRC1 RTL5 RTN4 RUBCNL RUFY3 RUFY4 RUNX1 RUNX3 RYBP S100Z S1PR3 S1PR4 SAMD9L SAMHD1 SAMSN1 SAR1A SARDH SAT1 SATB1 SBF2 SCAMP1 SCAMP4 SCAP SCARB1 SCG2 SCIN SCRG1 SDCBP SDCCAG8 SDE2 SDHAF3 SDSL SEC11A SEC31A SEL1L SELENOT SEMA3C SEMA4B SEMA6B SEPTIN9 SESN3 SESTD1 SETX SF3A3 SFMBT1 SFTPD SFXN4 SFXN5 SGK1 SGK3 SGMS1 SGMS2 SGSH SGSM3 SH2B2 SH2B3 SH2D1B SH3BP5 SH3PXD2B SH3RF1 SH3RF2 SH3TC1 SHISA4 SHTN1 SIAH1 SIAH3 SIGLEC10 SIGLEC11 SIGLEC12 SIGLEC7 SIN3B SIPA1L2 SIRPA SIRPB1 SIRPB2 SKIL SLA SLAMF8 SLC14A1 SLC15A2 SLC15A3 SLC15A4 SLC16A10 SLC16A3 SLC17A5 SLC1A3 SLC20A1 SLC22A4 SLC24A4 SLC25A13 SLC25A19 SLC25A37 SLC2A9 SLC30A1 SLC35A1 SLC35A3 SLC37A3 SLC38A8 SLC39A11 SLC39A8 SLC43A3 SLC44A1 SLC46A2 SLC46A3 SLC4A7 SLC5A9 SLC6A6 SLC71A1 SLC7A10 SLC8A1 SLC8B1 SLC9A1 SLC9A8 SLC9A9 SLC9B2 SLCO3A1 SLCO6A1 SLFN11 SLX4IP SMAD2 SMAD3 SMAD7 SMARCD3 SMCO4 SMIM33 SMOX SMPDL3B SMU1 SNAI1 SND1 SNRNP48 SNX18 SNX20 SNX27 SOCS1 SORBS1 SORCS1 SORD SORL1 SOWAHC SP1 SP100 SP3 SPAG1 SPAG6 SPAG9 SPATA2 SPATC1 SPEN SPN SPOCK1 SPOPL SPRY1 SPTLC1 SPTLC2 SPTSSA SPTSSB SQOR SRC SRD5A1 SRFBP1 SRGAP1 SRGN SRSF5 SSH1 SSR1 SSTR2 SSTR4 ST3GAL6 ST8SIA1 STAG1 STARD8 STAT3 STAT6 STEAP4 STIMATE-MUSTN1 STK10 STK11IP STK24 STK32B STK32C STK39 STPG4 STT3B STX10 STX11 SUGCT SULT1E1 SUMF1 SUSD2 SUSD3 SUSD6 SV2B SV2C SWAP70 SYK SYNJ1 SYNJ2 SYNPO2 SYT10 SYT6 TAAR1 TAB2 TACSTD2 TANK TAOK3 TATDN2 TBC1D1 TBC1D10A TBC1D14 TBC1D2 TBC1D22A TBC1D4 TBC1D9 TBX6 TBXAS1 TCEA3 TCF12 TCF7L2 TCN2 TCTN3 TDRD10 TDRD9 TECPR2 TECTA TENT5A TESMIN TET3 TFB1M TGFB1 TGFBI TGFBR1 TGFBR2 TGM2 TGM3 TGOLN2 THAP12 THEMIS2 THRAP3 THY1 TIAM1 TICAM1 TIGD3 TIMP4 TIPARP TIPE1 TKT TKTL2 TLE3 TLR10 TLR5 TM4SF4 TM4SF5 TM6SF1 TM7SF3 TMBIM6 TMC1 TMCC1 TMCC3 TMEM100 TMEM109 TMEM120A TMEM121B TMEM127 TMEM150B TMEM163 TMEM170B TMEM176B TMEM204 TMEM216 TMEM217 TMEM230 TMEM242 TMEM247 TMEM252 TMEM39B TMEM45B TMEM61 TMEM87B TMEM8B TMIGD1 TMSB4Y TMT1B TNFAIP3 TNFRSF10D TNFSF13B TNFSF15 TNFSF8 TNIP1 TNIP2 TNIP3 TNRC6B TNS3 TOM1L2 TOP1 TOP1MT TOR1A TOR2A TP53BP2 TPCN2 TPK1 TPM1 TPMT TPP2 TRAF3 TRDMT1 TREM1 TREML1 TREML2 TRIB1 TRIB2 TRIB3 TRIM14 TRIM22 TRIM25 TRIM37 TRIM55 TRIT1 TRMT5 TRMT6 TRNP1 TRPM2 TRPS1 TRPV4 TRPV5 TSC22D3 TSGA10IP TSKU TSPAN3 TSPO TTC32 TTC8 TUBA1C TUT4 TUT7 TXLNB TXNDC2 TXNIP TXNL1 TYK2 UBAC2 UBASH3B UBE2D1 UBE2E1 UBE2E2 UBE2R2 UBE2V1 UBE3C UBL3 UCK2 UGGT1 UIMC1 ULK1 UNC79 UPB1 UPF2 UPK3A UPK3B UQCRC1 USP10 USP22 USP24 USP25 USP32 USP36 USP4 USP9X USPL1 UST UTP6 VASH1 VASP VAV3 VCAN VCL VDAC3 VIT VPS26C VPS35 VPS37A VPS37B VPS37C VPS4B VPS53 VPS8 VRK2 VTI1B VWA8 WAS WBP2 WDR11 WDR17 WDR25 WDR45B WDR5 WDR86 WIPI1 WLS WNK1 WNT11 WNT5B XCR1 XPO6 XRN2 XYLT1 YTHDF3 ZBED11 ZBTB16 ZBTB4 ZBTB46 ZBTB7A ZC3H3 ZC3H7A ZCCHC13 ZCWPW2 ZDHHC19 ZDHHC20 ZDHHC7 ZFAND5 ZFAND6 ZFP62 ZFYVE16 ZMIZ2 ZMYND15 ZNF267 ZNF316 ZNF326 ZNF365 ZNF385A ZNF397 ZNF438 ZNF496 ZNF511 ZNF621 ZNF648 ZNF687 ZNF688 ZNF703 ZNF770 ZNF804A ZNRF2 ZRANB1 ZXDC ZZEF1

Column: 12864_2025_12285_MOESM9_ESM.xlsx-Table_S9-Unnamed_6
Genes (1711): A2M A4GNT ABCA1 ABCA13 ABCB5 ABCG1 ABHD2 ABHD3 ABLIM2 ABR ABTB1 ABTB2 ABTB3 ACACB ACBD3 ACHE ACOX3 ACP3 ACP5 ACP6 ACSL1 ACSL3 ACSS2 ACTL7B ACTMAP ACTN1 ACTR3 ACVR2A ADA ADAM19 ADAMTS10 ADAP1 ADAR ADGRE3 ADGRG6 ADGRL2 ADIPOR2 ADK ADORA2A ADORA2B ADPRH ADRA1D ADTRP AFF1 AGFG1 AGO4 AGPAT2 AGPAT4 AGRP AHCYL1 AHR AICDA AIG1 AK2 AKAP13 AKAP14 AKAP7 AKIRIN2 AKR1E2 AKT3 ALCAM ALK ALOX15B ALOX5AP AMD1 AMMECR1 AMN1 AMPD3 ANGPT4 ANK3 ANKFN1 ANKH ANKMY1 ANKRD13A ANKRD33 ANKRD33B ANKRD55 ANO5 ANO6 ANPEP ANXA1 ANXA11 AOAH AP1S2 AP5B1 APBB1IP APBB2 APBB3 APH1B APLP2 APOBEC3A_B AREL1 ARFGAP3 ARFGEF2 ARHGAP12 ARHGAP15 ARHGAP17 ARHGAP22 ARHGAP25 ARHGAP31 ARHGEF10L ARHGEF26 ARHGEF3 ARID1B ARID5A ARID5B ARK2C ARL8B ARPC3 ARPIN ARRB1 ARSG ASAH2 ASAP1 ASAP2 ASB1 ASB11 ASCC2 ASCL2 ASF1B ASGR1 ASGR2 ASH2L ASPH ASPRV1 ATAD1 ATAD5 ATF6 ATF7IP ATG10 ATG16L2 ATG4C ATG7 ATL2 ATP11A ATP2A3 ATP2B1 ATP2B4 ATP6AP2 ATP6V1C1 ATP9B ATXN1 ATXN7 AUH B3GNT2 B3GNT5 B3GNT8 B4GALT2 B4GALT5 BANP BCAT1 BCKDHA BCL10 BCL11B BCL2A1 BCL3 BCL6 BCL7A BEGAIN BICD2 BIN2 BLM BLOC1S2 BLOC1S6 BLTP3B BMAL1 BMERB1 BNIP3L BPIFB1 BRCA2 BRD4 BSG BTBD2 BTBD8 C11orf91 C13orf42 C17orf67 C17orf75 C18orf32 C22orf42 C2CD5 C3 C3AR1 C4BPA C5AR2 C6orf62 C7orf25 C8orf34 C8orf76 C9orf57 C9orf72 CABLES1 CACHD1 CACNA1D CACNA2D1 CACNG1 CACUL1 CALHM6 CAMK2D CAMKK2 CAMSAP1 CAPNS1 CAPZA2 CAPZB CARD11 CARF CARM1 CASP12 CASP8 CBLB CCDC134 CCDC177 CCDC88B CCDC88C CCDC93 CCL1 CCN4 CCND2 CCNE2 CCNG1 CCNJL CCNY CCNYL1 CCR1 CCR2 CD109 CD14 CD1C CD2 CD200R1L CD27 CD28 CD300LB CD302 CD38 CD3E CD48 CD55 CD9 CD93 CDA CDC40 CDC42 CDC42EP2 CDC42EP3 CDC42EP4 CDC5L CDC6 CDC7 CDCP1 CDK13 CDK14 CDK17 CDK19 CDK2AP1 CDK6 CDKN2B CDR2 CDS1 CDYL CEACAM16 CEACAM3 CEACAM4 CEBPA CELF1 CENPW CEP295 CEP295NL CEP43 CEP68 CERS3 CFAP20DC CFAP251 CFAP99 CFP CGAS CGRRF1 CHD1 CHD9 CHRAC1 CHRNA6 CHST11 CHST15 CHST2 CHST7 CHSY1 CIITA CIMAP1B CIMIP2B CIROZ CISD2 CLCN4 CLCN6 CLDN10 CLDN23 CLEC10A CLEC19A CLEC3B CLEC4E CLEC5A CLEC6A CLEC7A CLIC4 CLIC5 CLN6 CLPB CLTC CMIP CMTM6 CMTM7 CNBD2 CNGB1 CNIH1 CNIH3 CNOT2 CNPY1 CNPY3 COL23A1 COL24A1 COL6A3 COL6A5 COL8A2 COLGALT1 COPA COPG1 COQ2 COQ6 CORO1A CORO1C COTL1 CPAMD8 CPEB4 CPLX2 CPM CPNE2 CPNE5 CPPED1 CPQ CPVL CR1 CREB3L1 CREB5 CRELD2 CRIP3 CRISPLD2 CRK CRLF2 CRLF3 CRTC3 CRYGA CSF1R CSGALNACT1 CSMD3 CSNK1D CSNK1G1 CSRNP1 CSRP1 CSTA CTCFL CTLA4 CTNNB1 CTRC CTSB CTSD CTSH CTSK CUBN CUEDC1 CUX1 CX3CR1 CXCR4 CXCR6 CXorf58 CYB561A3 CYB5D2 CYB5R4 CYFIP1 CYRIA CYRIB CYSLTR2 CYTH1 CYTH4 CYTIP DAB2 DAO DAP DAPK1 DAPK2 DBNL DCAF13 DCUN1D4 DDB2 DDI1 DDIT4 DDX28 DEDD2 DEFB129 DEGS1 DEK DENND2A DENND3 DENND5A DEPDC1B DGKG DGKQ DHRS3 DHX34 DHX57 DIO1 DIP2B DIPK2A DLD DMRT1 DMXL2 DNAAF9 DNAJA2 DNAJB1 DNAJB6 DNAJB7 DNAJC10 DNAJC15 DNAJC3 DNAJC5B DNAJC6 DNASE2 DNMBP DOCK4 DOCK8 DOK3 DOP1A DOP1B DOT1L DPY19L3 DPYD DPYSL3 DRAM1 DRC9 DSC1 DSCAML1 DTHD1 DTNB DTNBP1 DUSP1 DYNC1LI2 DYNLT5 E2F2 E2F3 ECHDC3 EDN1 EDN2 EEA1 EED EEFSEC EEIG2 EEPD1 EFCAB14 EFNA3 EFNB1 EFR3A EGF EHD4 EHMT1 EIF3A EIF4G3 ELAPOR1 ELF1 ELK3 ELMO1 ELOF1 ELOVL6 EMC2 EMID1 EMP2 EMX1 ENSA ENTPD1 EPAS1 EPB41L3 EPB41L5 EPC1 EPHA2 EPHA7 EPS15L1 EPS8 EQTN ERBIN ERCC1 ERCC8 EREG ERGIC1 ERI1 ERICH1 ERN1 ERO1A ERRFI1 ERV3-1 ETV5 ETV6 ETV7 EVL EXT1 EXTL3 EYA3 FAAH FAM107B FAM110A FAM117B FAM120AOS FAM13A FAM184A FAM187B FAM193B FAM241A FAM8A1 FANCB FAP FAR2 FBP1 FBRSL1 FBXO48 FBXW7 FCAR FCER1G FCER2 FCGR2A FCHO1 FCN1 FECH FEM1A FFAR2 FFAR4 FGF13 FGF20 FGFBP3 FGGY FGL2 FGR FHAD1 FIG4 FILIP1L FKBP5 FLRT2 FLT1 FMN1 FMOD FNBP1 FNDC1 FNDC3A FNDC3B FNIP2 FOXN2 FOXN3 FOXP1 FOXP2 FPR2 FPR3 FRMD4A FTO FUCA1 FURIN FXYD2 FYB1 FZD1 GABRB1 GABRR2 GALNT2 GALNT6 GALNTL5 GARIN4 GAS7 GATA5 GBP6 GCNT1 GCNT2 GCSAML GDE1 GDF10 GET1 GFOD1 GGA2 GGCX GGTA1 GHRH GHSR GJD4 GK GLDC GLIPR2 GLT1D1 GM2A GMEB2 GMFG GMPR GNA12 GNA13 GNA14 GNAQ GNAT2 GNAT3 GNG2 GNLY GNS GOLGA5 GP1BA GPAT3 GPCPD1 GPR107 GPR132 GPR141 GPR160 GPR161 GPR18 GPR3 GPR33 GPR35 GPR6 GPR65 GPR88 GPRIN3 GPT2 GPX1 GRAMD1C GRAMD4 GRPR GSAP GSDMD GSDME GSG1L GSN GSTO1 GSTP1 GTF2H5 GUCY1A1 GXYLT1 GYPC H1-7 H3-3A H3-5 HAAO HACE1 HAPSTR1 HAT1 HAVCR2 HCK HCRTR1 HDIP1 HEATR3 HEATR5B HEBP1 HHAT HHEX HIBADH HINT1 HINT3 HIP1 HIPK2 HIPK3 HIVEP2 HIVEP3 HK2 HLA-DPA1 HMBOX1 HMGCR HMOX2 HNMT HNRNPD HNRNPLL HOMER3 HP HPCAL1 HPSE HRH1 HRH2 HS3ST1 HS6ST1 HSBP1 HSP90AA1 HTR1F HUS1 ICAM2 ICAM3 IER5 IFI30 IFIT1B IFIT2 IFNAR2 IFNGR1 IFNGR2 IFNK IFT56 IGF1 IGF2R IGSF21 IL13RA1 IL18 IL18BP IL1A IL38 IL3RA IL4R INHBA INIP INPP4B INPP5A INSIG2 INTS3 IP6K2 IPCEF1 IQGAP3 IQSEC2 IRAG1 IRAK3 IRGC ITGA1 ITGA6 ITGAL ITGAM ITGAX ITGB3BP ITM2B ITPK1 IVD IVNS1ABP JAKMIP2 JARID2 JDP2 JPH2 JUP KALRN KANK4 KANSL3 KAT2B KAT8 KAZALD1 KCNA2 KCNC4 KCNE1 KCNE3 KCNIP1 KCNJ15 KCNJ16 KCNJ2 KCNJ6 KCNK13 KCNK5 KCNQ1 KCTD20 KCTD21 KDM1B KDM2A KHDRBS1 KIAA0513 KIAA0825 KIAA0930 KIAA1755 KIF13A KIF14 KIF1B KIF21B KIF3C KIFC1 KLF14 KLF2 KLF4 KLHL30 KLHL33 KLHL8 KPNA1 KREMEN1 KRT13 KRT86 KSR1 KYNU LAIR1 LAMTOR3 LAP3 LARP1 LAT2 LATS1 LATS2 LCP2 LDLR LEPROTL1 LGALS12 LGALS2 LGALS3BP LGMN LHFPL2 LHX9 LILRA5 LIMCH1 LIMD1 LIMK2 LIMS1 LIN54 LIPA LITAF LMBR1 LMO1 LMTK2 LMX1B LONRF1 LOXL1 LOXL4 LPAR1 LPIN1 LPIN2 LRGUK LRIG2 LRMDA LRRC25 LRRC70 LRRC74A LRRC8D LRRFIP1 LRRK1 LTA4H LY75 LY75-CD302 LYN LYPD1 LYST LYZL2 MACROH2A1 MACROH2A2 MAD1L1 MAEA MAFA MAFB MAFF MAGEF1 MAML1 MAN1A1 MANBA MANBAL MAP1LC3B2 MAP2K1 MAP2K3 MAP2K6 MAP3K13 MAP3K7CL MAP4K4 MAP6 MAPK1 MAPK3 MAPKAP1 MARCO MARK3 MARVELD1 MAT2B MATCAP2 MB21D2 MBD2 MBOAT1 MBP MCAT MCF2L2 MCFD2 MCMBP MCTP1 MCUB MDGA1 ME1 MED13L MED18 MEF2A MEF2C MEGF9 MEIS3 MEMO1 MEPE MESP2 METTL21A METTL27 METTL6 METTL9 MFSD2A MGST2 MICAL2 MICU1 MID1 MINDY1 MINDY4B MLF2 MLLT1 MME MMP17 MMP9 MOAP1 MOB1B MORC3 MORN3 MPEG1 MPHOSPH6 MPO MPRIP MR1 MRGBP MRO MRPL11 MRPL3 MRPL33 MRPS10 MRPS23 MRTFA MS4A4E MS4A6A MS4A7 MSANTD1 MSH6 MSMB MSR1 MTHFS MTIF3 MTR MTRR MTURN MXD1 MYADM MYBPC1 MYCL MYD88 MYH9 MYLK4 MYO18A MYO1G MYOF MYOZ2 MYSM1 N4BP1 N4BP2L2 NACC2 NADK NAIF1 NAMPT NAP1L1 NARS2 NAT10 NAXD NBEAL1 NBN NCAPG NCAPG2 NCAPH NCEH1 NCF2 NCKAP5L NCOR2 NDE1 NDEL1 NDRG1 NDUFB9 NECTIN1 NECTIN2 NEIL3 NEK4 NEK6 NEMP2 NEURL3 NEUROD1 NEUROD4 NFE2 NFE2L3 NFIL3 NFKBIZ NHLH1 NINJ1 NIPAL1 NIPSNAP2 NIPSNAP3B NKD1 NLN NLRP1 NLRP12 NLRP2 NLRP3 NMNAT2 NMRAL1 NOD2 NOPCHAP1 NOTCH2 NPAT NPFFR1 NPLOC4 NPS NPTN NPW NR3C1 NRBF2 NRDE2 NRGN NRIP3 NRN1 NRP1 NRXN2 NSMCE2 NSUN3 NSUN7 NT5C2 NT5DC4 NTM NTNG2 NUB1 NUBP1 NUDT3 NUP58 NUPR1 NYX OAT OAZ1 OAZ2 ODF4 OGDH OGFRL1 OLFML2B OLFML3 OLIG1 OPTC OR10G7 OR10P1 OR10Z1 OR1D5 OR2B11 OR52K1 OR52K2 OR9A4 OSBPL11 OSBPL1A OSBPL8 OTC OTUD1 OTULINL OXA1L OXGR1 P2RX4 P2RX7 P2RY12 P2RY14 P2RY8 PABPC1 PACRG PACSIN2 PADI2 PAFAH1B1 PAG1 PAK1 PALLD PALM2AKAP2 PARL PARP11 PARP8 PBRM1 PCGF3 PCM1 PCNX1 PCOLCE2 PCSK6 PDCD6IP PDE4D PDE6H PDE8A PDGFA PDGFB PDGFRB PDLIM5 PDPK1 PDS5A PEDS1 PEF1 PFDN1 PFKFB3 PGAP1 PGBD5 PGF PGM2 PGS1 PHACTR1 PHC1 PHF20 PHKB PHLPP1 PHOSPHO1 PHOX2A PHYKPL PI3 PID1 PIK3CB PIK3R1 PIK3R3 PILRA PIM1 PIP PIP4K2A PKD2L1 PKIG PLA2G4A PLA2G6 PLAC8 PLAGL1 PLAU PLAUR PLB1 PLCB4 PLD3 PLEC PLEKHO2 PLIN3 PLN PLVAP PLXDC2 PLXNA1 PMF1-BGLAP PMFBP1 PNLIPRP3 PNMA8B PNPLA1 PNPLA6 PNRC1 POC1A POLD3 POLG2 POLI POMP POP5 POPDC2 PPARG PPARGC1B PPCDC PPEF2 PPIF PPM1F PPM1L PPM1M PPP1R17 PPP1R27 PPP3R2 PPP4R2 PRAM1 PRCP PRELID2 PREX1 PRKAG2 PRKAR1A PRKCB PRKCE PRMT2IP PRNP PROC PROK2 PRPF18 PRR20G PRRG4 PRSS3 PRSS37 PRSS8 PRTFDC1 PRXL2C PSAP PSD3 PSMA1 PSMD12 PSMG1 PSRC1 PSTPIP1 PTAFR PTAR1 PTEN PTGER4 PTGES PTGES3 PTGS2 PTK2B PTP4A2 PTPN1 PTPN12 PTPRJ PTPRO PTTG1IP PTTG2 PUS10 PVR PXYLP1 PYGB PYGL QKI QSOX1 QSOX2 R3HDM2 RAB11FIP4 RAB12 RAB2A RAB31 RAB32 RAB37 RAB39A RAB3D RAB44 RAB5C RABGEF1 RAC1 RAD51B RAF1 RAI14 RALA RAMP3 RANBP3L RAPGEF1 RAPGEF4 RAPGEF6 RASA3 RASSF2 RASSF3 RASSF5 RBM23 RBM47 RBPJ RCBTB2 RCC2 RCSD1 RD3L RDH12 RELL1 RELT REPIN1 RETN RHBDD2 RHBDF2 RHEX RHNO1 RHO RHOA RHOB RHOBTB2 RIBC2 RIC1 RILPL2 RIN2 RIN3 RIPK2 RLN3 RMC1 RMP64 RNASE4 RNF112 RNF122 RNF135 RNF138 RNF146 RNF152 RNF19B RNGTT RPAP3 RPRD1A RPRD1B RPS13 RPS16 RPS23 RPS6KA5 RPSA2 RPTN RREB1 RRM1 RRM2 RRP12 RS1 RSRC1 RTL5 RTN4 RUBCNL RUFY3 RUFY4 RUNX1 RUNX3 RYBP S100Z S1PR3 S1PR4 SAMD9L SAMHD1 SAMSN1 SAR1A SARDH SAT1 SATB1 SBF2 SCAMP1 SCAMP4 SCAP SCARB1 SCG2 SCIN SCRG1 SDCBP SDCCAG8 SDE2 SDHAF3 SDSL SEC11A SEC31A SEL1L SELENOT SEMA3C SEMA4B SEMA6B SEPTIN9 SESN3 SESTD1 SETX SF3A3 SFMBT1 SFTPD SFXN4 SFXN5 SGK1 SGK3 SGMS1 SGMS2 SGSH SGSM3 SH2B2 SH2B3 SH2D1B SH3BP5 SH3PXD2B SH3RF1 SH3RF2 SH3TC1 SHISA4 SHTN1 SIAH1 SIAH3 SIGLEC10 SIGLEC11 SIGLEC12 SIGLEC16 SIGLEC7 SIN3B SIPA1L2 SIRPA SIRPB1 SIRPB2 SKIL SLA SLAMF8 SLC14A1 SLC15A2 SLC15A3 SLC15A4 SLC16A10 SLC16A3 SLC17A5 SLC1A3 SLC20A1 SLC22A4 SLC24A4 SLC25A13 SLC25A19 SLC25A37 SLC2A9 SLC30A1 SLC35A1 SLC35A3 SLC37A3 SLC38A8 SLC39A11 SLC39A8 SLC43A3 SLC44A1 SLC46A2 SLC46A3 SLC4A7 SLC5A9 SLC6A6 SLC71A1 SLC7A10 SLC8A1 SLC8B1 SLC9A1 SLC9A8 SLC9A9 SLC9B2 SLCO3A1 SLCO6A1 SLFN11 SLX4IP SMAD2 SMAD3 SMAD7 SMARCD3 SMCO4 SMIM33 SMOX SMPDL3B SMU1 SNAI1 SND1 SNRNP48 SNX18 SNX20 SNX27 SOCS1 SOD2 SORBS1 SORCS1 SORD SORL1 SOWAHC SP1 SP100 SP3 SPAG1 SPAG6 SPAG9 SPATA2 SPATC1 SPEN SPN SPOCK1 SPOPL SPRY1 SPTLC1 SPTLC2 SPTSSA SPTSSB SQOR SRC SRD5A1 SRFBP1 SRGAP1 SRGN SRSF5 SSH1 SSR1 SSTR2 SSTR4 ST3GAL6 ST8SIA1 STAG1 STARD8 STAT3 STAT6 STEAP4 STIMATE-MUSTN1 STK10 STK11IP STK24 STK32B STK32C STK39 STPG4 STT3B STX10 STX11 SUGCT SULT1E1 SUMF1 SUSD2 SUSD3 SUSD6 SV2B SV2C SWAP70 SYK SYNJ1 SYNJ2 SYNPO2 SYT10 SYT6 TAAR1 TAB2 TACSTD2 TANK TAOK3 TATDN2 TBC1D1 TBC1D10A TBC1D14 TBC1D2 TBC1D22A TBC1D4 TBC1D9 TBX6 TBXAS1 TCEA3 TCF12 TCF7L2 TCN2 TCTN3 TDRD10 TDRD9 TECPR2 TECTA TENT5A TESMIN TET3 TFB1M TGFB1 TGFBI TGFBR1 TGFBR2 TGM2 TGM3 TGOLN2 THAP12 THEMIS2 THRAP3 THY1 TIAM1 TICAM1 TIGD3 TIMP4 TIPARP TIPE1 TKT TKTL2 TLE3 TLR10 TLR5 TM4SF4 TM4SF5 TM6SF1 TM7SF3 TMBIM6 TMC1 TMCC1 TMCC3 TMEM100 TMEM109 TMEM120A TMEM121B TMEM127 TMEM150B TMEM163 TMEM170B TMEM176B TMEM204 TMEM216 TMEM217 TMEM230 TMEM242 TMEM247 TMEM252 TMEM39B TMEM45B TMEM61 TMEM87B TMEM8B TMIGD1 TMSB4Y TMT1B TNFAIP3 TNFRSF10D TNFSF13B TNFSF15 TNFSF8 TNIP1 TNIP2 TNIP3 TNRC6B TNS3 TOM1L2 TOP1 TOP1MT TOR1A TOR2A TP53BP2 TPCN2 TPK1 TPM1 TPMT TPP2 TRAF3 TRDMT1 TREM1 TREML1 TREML2 TRIB1 TRIB2 TRIB3 TRIM14 TRIM22 TRIM25 TRIM37 TRIM55 TRIT1 TRMT5 TRMT6 TRNP1 TRPM2 TRPS1 TRPV4 TRPV5 TSC22D3 TSGA10IP TSKU TSPAN3 TSPO TTC32 TTC8 TUBA1C TUT4 TUT7 TXLNB TXNDC2 TXNIP TXNL1 TYK2 UBAC2 UBASH3B UBE2D1 UBE2E1 UBE2E2 UBE2R2 UBE2V1 UBE3C UBL3 UCK2 UGGT1 UIMC1 ULK1 UNC79 UPB1 UPF2 UPK3A UPK3B UQCRC1 USP10 USP22 USP24 USP25 USP32 USP36 USP4 USP9X USPL1 UST UTP6 VASH1 VASP VAV3 VCAN VCL VDAC3 VIT VPS26C VPS35 VPS37A VPS37B VPS37C VPS4B VPS53 VPS8 VRK2 VTI1B VWA8 WAS WBP2 WDR11 WDR17 WDR25 WDR45B WDR5 WDR86 WIPI1 WLS WNK1 WNT11 WNT5B XCR1 XPO6 XRN2 XYLT1 YTHDF3 ZBED11 ZBTB16 ZBTB4 ZBTB46 ZBTB7A ZC3H3 ZC3H7A ZCCHC13 ZCWPW2 ZDHHC19 ZDHHC20 ZDHHC7 ZFAND5 ZFAND6 ZFP62 ZFYVE16 ZMIZ2 ZMYND15 ZNF267 ZNF316 ZNF326 ZNF365 ZNF385A ZNF397 ZNF438 ZNF496 ZNF511 ZNF621 ZNF648 ZNF687 ZNF688 ZNF703 ZNF770 ZNF804A ZNRF2 ZRANB1 ZXDC ZZEF1

Column: 12864_2025_12285_MOESM11_ESM.xlsx-Table_S11-Table_S11_TE_families_significantly_enriched_in_the_binding_sites_of_different_transcription_factors
Genes (9): ATF4 CEBPA CEBPB IRF1 SPI1 SREBF2 STAT1 STAT3 TF

Column: 12864_2025_12285_MOESM12_ESM.xlsx-Table_S12-Table_S12_Differentially_expressed_genes_after_SPI1_knockdown
Genes (814): ABCA1 ABCG1 ABTB2 ACHE ACP3 ADAM23 ADAMTS10 ADAMTS15 ADAMTS4 ADAMTS7 ADAP2 ADGRD1 ADGRE1 ADGRG6 ADORA1 ADORA3 AHDC1 AIF1 AIG1 AIM2 AJAP1 AK5 AKAP12 AKAP13 AKR1C3 ALOX5AP AMDHD1 AMIGO1 ANK1 ANK2 ANK3 ANKRD29 ANKRD55 ANKRD63 ANXA8L1 AP1S2 APBA1 APLN APOBR APOL6 ARFGEF3 ARHGAP39 ARHGAP5 ARK2C ARL4C ARMH1 ARRDC3 ASB2 ASIC1 ATG9B ATP10A ATP7B AXL AZIN2 B3GNT7 BAIAP3 BATF2 BATF3 BCAR1 BCL2A1 BEST4 BHLHE40 BLNK BMP4 BOK BRSK2 BTC C14orf132 C1S C1orf162 C1orf54 C1orf56 C2 C2orf72 C3orf80 C4orf54 C5 CA7 CA8 CACNA1B CACNA1D CACNA2D3 CACNB4 CAMKV CAMP CAPN12 CAPN5 CAV2 CCDC102A CCDC194 CCDC74A CCDC88B CCL2 CCL22 CCL23 CCL4 CCL4L2 CCN2 CCNJL CCPG1 CCR1 CCR2 CCR5 CCRL2 CD101 CD163 CD180 CD209 CD274 CD300A CD84 CD86 CD9 CDHR4 CDKL5 CDKN1C CEACAM4 CEACAM6 CEP70 CERS1 CFAP47 CFAP69 CFB CGN CHAC1 CHI3L1 CHST13 CHST4 CKAP4 CLBA1 CLCN4 CLEC12A CLEC12B CLEC4G CLEC5A CLEC7A CLIC6 CLMB CLSTN2 CMBL CMPK2 CNKSR3 CNR1 CNRIP1 CNTN4 COL12A1 COL4A4 COL6A1 COL6A2 COL9A2 CORO1A CPEB1 CPNE5 CRISPLD2 CRYBB1 CSF1R CSF2RB CSPG5 CTH CTSF CTTN CTXN1 CUL1 CUX2 CXCL12 CXCR3 CYBB CYP19A1 CYP26B1 CYP2S1 CYSLTR1 CYTIP DAPP1 DBNDD1 DDIT4L DDX60 DDX60L DENND11 DHRS9 DHX58 DIP2C DIPK1A DIXDC1 DKK2 DLEC1 DLEU7 DLG3 DLL1 DMPK DMWD DMXL2 DNAH7 DOC2B DOCK9 DOK4 DPYSL2 DTX4 DUSP15 DUSP16 DUSP4 DYRK3 DYSF E2F5 EAF2 EBF1 EBF3 ECE1 EDNRB EFNB2 EGR1 EGR2 ELAPOR1 ELAVL4 ELFN1 ELOVL3 ELOVL4 EMID1 ENAH ENDOD1 ENPP2 ENTPD1 EPB41L3 EPHA7 EPHB2 EPSTI1 ERG ESRP1 ESYT3 ETV7 EXOC3L1 FA2H FABP4 FAIM FAM167A FAM169A FAM171A2 FAM227A FAM43A FBLN5 FBXL2 FCAR FCER1G FCER2 FCGR1A FGD1 FGD2 FGD4 FGFR4 FGL2 FJX1 FLNC FLRT2 FOLR2 FOS FOXD4L1 FSTL1 FTCD FXYD6 FYN FZD7 GALNT16 GALR2 GAPT GARRE1 GAS7 GASK1A GBP1 GFRA2 GHRL GIMAP4 GLDN GLIS2 GLT1D1 GNA11 GNAL GNLY GPA33 GPLD1 GPR157 GPR176 GPR183 GPR55 GPR61 GPR65 GPR68 GPR85 GRIA3 GRM4 GRTP1 GSDME GSG1L GUCY2F GXYLT2 H2AC11 H2AC6 H2BC5 HACD1 HAVCR2 HCK HCN2 HECW1 HERC5 HES1 HESX1 HGF HHLA2 HIVEP2 HK3 HLA-DOB HLA-DPA1 HLA-DPB1 HLA-DRA HLA-F HOXA4 HSPA4L HSPA6 HSPB7 HTR7 HVCN1 ICAM4 ID1 IER5L IFI35 IFI44 IFIH1 IFIT1 IFIT2 IFIT3 IFIT5 IFNL1 IGDCC4 IGSF11 IGSF6 IGSF9 IKZF2 IL10RA IL12A IL17RC IL17RE IL1B IL1R1 IL1RN IL2RB IL4I1 IL7R INA INAVA INHBB IPCEF1 IQCK IRAG1 IRX6 ISG15 ISG20 ITGA11 ITGAL ITGAX ITGB5 ITIH4 JAK2 JAML JUP KALRN KANK1 KCNF1 KCNH2 KCNJ5 KCNK5 KCNN1 KCTD12 KDM7A KIAA1549 KIF26A KIF26B KIF5C KIR2DL4 KIRREL1 KLF4 KLHL13 KLHL27 KMO KREMEN2 KRT8 LAMB2 LAMC2 LAMP3 LARP6 LCNL1 LDOC1 LGALS12 LGMN LILRA1 LILRA6 LILRB1 LILRB2 LILRB4 LINGO3 LIPN LOC102723996 LOC124904411 LONRF2 LOXHD1 LOXL3 LPCAT2 LPO LRATD2 LRRC2 LRRC25 LRRC56 LSR LST1 LTBP1 LY86 LY96 LYSMD1 LYZ LZTS3 M1AP MAFB MAML2 MAP1A MAPK15 MAPT MARCHF1 MARCHF8 MARCKSL1 MAST1 MATCAP2 MEOX2 MEX3A MFAP4 MGAT5B MICAL1 MIMS2 MISP3 MLC1 MLXIPL MMP11 MMP2 MMP25 MOK MORC1 MORN4 MPEG1 MS4A4A MS4A4E MS4A6A MSR1 MSRB3 MST1R MTMR7 MTSS1 MTSS2 MUC19 MX1 MX2 MYO1B MYO7B MYORG MYOZ1 NAIP NANOS1 NCF2 NCKAP1 NDRG1 NEGR1 NELL2 NEO1 NEXN NFE2 NGFR NHS NIBAN1 NKD2 NLRC4 NLRP12 NMNAT2 NMUR1 NNMT NPR2 NPTX1 NR1H3 NR2F1 NR2F2 NRP1 NT5E NTSR1 NUAK1 NXPE3 OAF OAS2 OAS3 OASL OCLN OLFML2A OLFML3 OSBP2 OSBPL6 OSCAR OSMR OVCH1 P3H2 P3H3 PACSIN3 PALLD PALM PAQR5 PAQR9 PARP14 PARP9 PAX5 PBX4 PCDH12 PCK2 PCLO PCOLCE2 PDE9A PDGFRA PDPN PEX5L PGBD5 PHACTR1 PHLDB1 PID1 PIK3R5 PIP5K1B PKD1L3 PKD2L1 PKIB PKIG PKP2 PLB1 PLEKHA7 PLEKHG5 PLOD2 PLPP2 PLPPR4 PLXNA4 PLXNC1 PLXND1 PNOC PNPLA1 PPFIA4 PPL PRAM1 PRDM1 PRDM8 PRLR PRR18 PRR5L PRR7 PRRT4 PRSS36 PSAT1 PTCHD4 PTGDS PTGS1 PTK2B PTK7 PTPN13 PTPRO PTPRS PXYLP1 RAB27B RAB39A RAB8B RAC3 RAD9B RAPGEF3 RAPGEF4 RARG RASGRP1 RASGRP4 RASL11A RASSF4 REEP2 RFX8 RGL1 RGMA RGS16 RGS20 RHBDF1 RHEX RHOC RHPN2 RIGI RILPL1 RIN2 RNF144A RNF150 RORB ROS1 RPS6KA2 RSAD2 RSPH1 RSPO2 RSPO3 RTL3 RTN1 RTN4RL1 RUNDC3B RXFP1 RYR3 S100A8 S100A9 S100P S1PR5 SALL4 SAMD10 SAMD11 SAMD15 SAMD9 SAMD9L SAMHD1 SCIMP SCUBE2 SDS SECTM1 SELENBP1 SELENOM SELENOP SEMA3A SEMA3E SEMA3G SEMA4A SEMA6C SEMG1 SEPTIN4 SEPTIN5 SERPINB1 SERPING1 SFTPD SGK1 SGK2 SHC3 SHISAL1 SIGLEC1 SIGLEC10 SIGLEC11 SIGLEC12 SIGLEC14 SIGLEC16 SIGLEC6 SIM1 SIRPD SIRT4 SLAMF6 SLAMF8 SLAMF9 SLC11A1 SLC12A8 SLC13A3 SLC14A1 SLC15A2 SLC16A10 SLC16A14 SLC16A2 SLC16A9 SLC17A7 SLC18A1 SLC22A23 SLC24A3 SLC26A8 SLC29A4 SLC2A14 SLC2A3 SLC30A2 SLC35F1 SLC35G2 SLC38A3 SLC4A8 SLC51A SLC6A11 SLC6A12 SLC7A10 SLC8A1 SLC9A2 SLC9B1 SLIT1 SLITRK2 SMIM10L2A SMKR1 SMO SMPD3 SNAI2 SNTB2 SNX7 SOBP SORL1 SPAG17 SPARC SPATA18 SPI1 SPIRE2 SPP1 SPRED3 SPRY1 SPTB SPTBN2 SRPX2 SRRM3 SSPN ST3GAL5 ST3GAL6 ST6GALNAC3 STAB2 STAG3 STAP1 STAR STARD9 STAT4 STC2 STEAP1 STMN3 STUM STX1A STXBP1 SUCNR1 SUGCT SULF2 SYNPO SYNPO2 SYPL2 TAGAP TBXA2R TBXAS1 TCF23 TCF7L1 TCN1 TEAD3 TEK TENM1 TESC TESPA1 TFEC TGM2 TGM5 THEMIS2 THSD1 TIFAB TLDC2 TLR7 TLR8 TMCC3 TMEM132A TMEM132B TMEM150A TMEM176A TMEM215 TMEM255A TMEM37 TMEM52 TMPRSS13 TMT1A TNF TNFAIP8 TNFRSF12A TNFSF13B TNFSF15 TNNI2 TOR1B TP53INP1 TP53INP2 TPD52L1 TRABD2A TREM2 TREML2 TRIM69 TRIM71 TRPM8 TSGA10IP TSKU TSPAN12 TSPAN18 TSPAN6 TSPAN9 TTC39B UBASH3B UBE2L6 UPK3B USP18 UST VANGL2 VASN VAT1 VCAN VCX VIPR2 VSIR VSTM4 WARS1 WDR31 WDR93 WHRN WNK2 WNT11 WNT5A WNT7B WT1 WWTR1 YAP1 YBX2 YPEL3 ZBTB16 ZC3H12D ZCCHC18 ZDHHC11B ZDHHC19 ZFP36 ZFYVE28 ZNF366 ZNF395 ZNF853 ZSWIM5
